Paper: PMC7111289 (part 1 of 2)
Source: Rummagene, which extracts columns of genes from supplementary tables. Genes are given as human symbols even where the study used another organism, and not in the table's order.

Column: mmc1.doc-0-GENE_ID
Caption: Supplementary File 1. Primers for RT-PCR studies
Genes (9): SCD, EPCAM, CBX5, INSIG1, FBN2, DDX60, IFI27, ADRB2, LAMA3

Column: mmc6.xls-gene_list-IV_specific_gene
Caption: Supplementary File 5. Gene lists from Fig. 1
Genes (51): GTF2IRD2, KDELR3, ANXA2R, PIP4P2, GPNMB, SLC46A3, EFNB3, PROM2, COL6A1, C1QL1, NRARP, DUSP9, PCDH18, PDE8B, TNFRSF21, FBN1, GPD1L, NID2, OLFML2A, SLC35A5, TRIM6, PDE4A, MYLIP, FLT3LG, DBP, NID1, F8, G6PD, KRT15, ZMYM3, DHCR24, CMBL, CXXC5, PLEKHA2, SEPTIN4, ARHGAP18, DNAJB4, FZD2, RASSF4, KLHDC8B, CRACDL, MAPRE2, PBX1, SPRY1, SMOC1, S1PR5, ARHGEF12, C11orf71, EHHADH, RBM47, POLR2E

Column: mmc6.xls-gene_list-RV_specific_genes
Caption: Supplementary File 5. Gene lists from Fig. 1
Genes (143): LACTB, C5orf15, SCNN1A, INHBA, ENC1, NR4A1, RPS6KC1, BMAL2, PLXNA1, ZC3H12C, KAZN, ZNF37A, PLK3, CD55, SLC22A4, FBXL16, TACC2, ABTB3, JAZF1, BBC3, PRMT2IP, KDM6A, TRAF3, PLEC, MIDN, AFAP1, BIK, PLSCR3, ATP8B2, PKP3, NFKBIE, KLF9, ATP2B4, NEDD9, CYLD, SH3TC1, RHBDF2, NFKB1, JUNB, SACK1F, BMP2, FLRT2, KCNK5, RBMS2, FLNB, SLC31A2, PRR15, PDLIM5, DMD, DRAM1, PLCB4, P3H2, CYP4V2, KLK10, SDR16C5, CBLB, NOCT, MXD1, PITPNC1, SPEF2, ATF3, CXCL11, LAMB3, PLXNA2, SLCO3A1, SLC22A5, LYPD6B, CLTB, ABLIM3, USF1, SPAG9, VARS2, ZNF697, NPAS2, PALM2AKAP2, BAIAP2, AFAP1L1, CDR2L, FUT4, CAVIN2, TMBIM1, B4GALT1, RNF149, TRIM26, UBN2, CNKSR3, KLF2, IKBKE, PDCD2L, TSKU, KHNYN, LAMC2, SULF1, BBS12, MAST4, MIIP, TRIM16, TINAGL1, GPR161, SMOX, PIM3, ADAM15, SH2D3A, KCNN4, HPCAL1, FSTL3, CPNE8, PIK3R3, TYMP, HBEGF, KLHL21, ADAM8, HIP1R, SAT1, ABCG1, LYPD6, TPRA1, SRCAP, GBP4, ITPR3, B3GNT5, MAPK8IP2, MISP, TNFAIP2, TRNP1, RMI1, KRT81, AHNAK, ZNF276, DAB2IP, C11orf24, NFE2L1, UBE2Z, LAMB1, ITPK1, FZD4, SH3KBP1, TNFAIP1, MET, SLC7A2, OSBPL10, ARHGEF16, TCF7L1

Column: mmc6.xls-gene_list-RVIV_specific_genes
Caption: Supplementary File 5. Gene lists from Fig. 1
Genes (131): FKBP1A, GNL2, IL20RB, AGTRAP, CDKN2A, FEN1, SOX7, LIMA1, PFDN6, CEBPD, CBR1, RANBP6, KRT23, FRMD4B, STOM, RPL35A, ZNF138, HSPH1, NECTIN1, DKK1, ELF1, RNF44, CAV1, TGFBR2, SELENOI, CEMIP2, MAP3K5, DDX24, DCP1B, RIN1, ITM2B, JMJD6, ERRFI1, SLC26A6, POP1, MSN, SLC7A6, SLC16A1, RETSAT, STK38L, METTL1, CYP1B1, CSTF3, CD40, VDR, GPRC5A, SPHK1, TPM3, STAT3, ITGB6, CARD6, JUN, S100A11, FERMT1, LPCAT3, EFEMP1, JAG1, SDC1, TFPI2, CCDC77, SLC39A10, H2BC12, KLF7, DSEL, NUDCD1, LYN, SLC25A12, CA2, ZG16B, EDN1, TRIM65, HPS4, TNFAIP8, PI4K2B, MYCBP, CFAP251, PTRH2, COQ8A, BTD, DNER, RND3, PTPRG, QKI, RAB31, MRS2, CD58, PFKM, GLA, PUS7, VGLL3, ENO1, GLRX, FADD, RPS14, KIF20A, OGFOD1, RAB20, H2AC25, SERPINB13, CD59, PGK1, IGF1R, TOP1, AGL, PDCD4, IGSF3, KRT8, DRG1, SLC26A2, NXF1, RIPK4, IRF2BP2, SPCS3, ASPH, IL6R, ACTN4, SFT2D2, CAMKK2, FRAT2, TOR1AIP1, NIPAL4, MRPS12, OSMR, HIRA, ZNF766, IL6ST, ITGBL1, TNS3, PNP, DSG3, MYO1B

Column: mmc6.xls-gene_list-Unnamed_11
Caption: Supplementary File 5. Gene lists from Fig. 1
Genes (157): SNN, LPCAT1, NTHL1, SERPINI1, NREP, GEMIN6, CPA4, ZMYM6, GLB1, AKR1C3, RFX5, SH3PXD2B, TCF4, GRAMD2B, HSPA1B, C4A, LSS, CYP51A1, IGFBP3, ADA, PPARGC1A, CUTC, FADS2, PNISR, RPL34, FAM117A, CBR3, TNNI2, UNC119, ABCA1, ALDOC, CA9, ITGA2, LYSMD2, INSIG1, ACSS2, RICTOR, HPS3, CCDC28B, TKT, NPR3, STC1, FST, THY1, IFI30, FDFT1, NUDT6, SORBS2, FBXL2, NR2F2, ACKR1, EDARADD, SEPTIN6, PARP3, IGFL1, VWA5A, FBLN2, CD14, FAM117B, LGR4, C14orf93, C1GALT1C1, IER5L, IDH1, ERG28, CPEB2, ARLN, SSH2, GM2A, ZNF750, ARRDC3, MEX3A, DOLK, RAC2, ANXA6, KCTD12, GPX8, TRAM1L1, CPEB3, KCNJ15, TMT1A, SREBF1, IRS1, TFPI, GCH1, FBXO32, PLAU, NEK6, FAT2, TM4SF1, PDE4DIP, SLC16A14, BMP1, ZNF608, SOBP, HMGCR, BPNT2, ENDOD1, CADM3, EYA1, ZFP64, TXNIP, CD164, TMEM109, TASOR, VAV3, GLDC, HSP90AA1, ZNF30, SCD, HIKESHI, TUBA4A, DHCR7, TSLIG3A, PDGFRL, HAS3, BHLHE40, HMGCS1, PAG1, LPAR6, TMEM132A, S1PR3, NSDHL, PDLIM1, FKBP7, SLC6A6, KCNJ2, STEAP1, RIN2, MDK, PMP22, PTPN13, RAB7B, FAM50B, DAAM2, DOCK4, MASTL, OSGEPL1, LRP8, BLNK, SQLE, CFH, TIMP1, VANGL2, PLAT, MVK, IDI1, PCSK9, CXCL14, HEXIM2, BPNT1, SRGN, ACLY, CASP8, MTARC1, FASN, ALG10

Column: mmc6.xls-gene_list-Unnamed_12
Caption: Supplementary File 5. Gene lists from Fig. 1
Genes (186): GNA15, RTP4, SLC71A1, NOP16, TRIM35, RELB, IGFBP6, ITGA5, SMAD3, ZFP36L1, LPIN1, MYO1E, JAK2, PELI1, PLEKHA7, SNAI2, EVA1C, FOSL1, STARD5, MTSS1, IL1B, AMPD3, MAP4K4, ABLIM2, PTGES, CKMT1A, DUSP4, SLC38A5, FOSL2, SH3RF3, LRP11, MCL1, RTEL1, BCAR3, TBC1D4, CCL5, MFSD12, LRRFIP1, TNFRSF25, ZMIZ1, RNF19B, COL4A1, FGF2, GRINA, PID1, MPZL2, CD276, ELMO3, HMGA2, SERPINB2, SDCBP, PDE4D, COL7A1, DPYD, MED24, CCN2, XDH, ETS2, DSP, TNS4, NAMPT, NOL6, L1CAM, SLC1A3, TNIP1, BCL3, ADAT2, SLC46A1, HDAC9, COL4A6, DUSP5, ITGB8, TRIM47, WASHC4, COL8A1, TRIB1, TIMP3, NRCAM, PODXL, PTGER4, EREG, PHLDB2, GRB10, OTUD1, SLC2A13, MAP2K3, TMTC1, CCND3, IER5, C3, RHEBL1, KYNU, CXCL10, DUSP1, SFN, SOD2, FNDC3A, DENND3, S100P, MN1, CDC25B, CCL20, GJB3, SDC4, ZFP36, FXYD3, CASP4, PROCR, RGS20, MYC, KLF13, G0S2, SUSD6, FKBP5, NBN, GJB5, ADRB2, KIAA0040, SLC2A6, WFDC2, EFNA1, MAOA, LAMA3, FAS, MT1E, IL1A, OAF, BNC1, SAR1A, CHEK2, KLF3, TSC22D1, SLC39A8, LIN28B, ARRDC2, SPRY2, COL17A1, LIF, PHACTR3, IRF2BPL, SOWAHC, EMP3, PNRC1, FABP5, SIK1, ID1, PANX1, SACK1A, CCBE1, TMEM123, HIVEP1, PTX3, IRF6, KRT17, RIMS2, N4BP2L2, IFNGR1, TGM1, B4GALT5, CITED2, GJA1, C1orf116, CLDN1, FLI1, SLC25A22, IRAK3, CLMB, EPPK1, SLC6A9, CCND1, FLRT3, NAB1, ITPRIP, TNFRSF10A, CD44, SPOCK1, SORD, TYSND1, RAET1G, TLE1, AVPI1, NR3C1, SQOR, JADE2, RIDA, SERPINE2

Column: mmc6.xls-gene_list-Unnamed_13
Caption: Supplementary File 5. Gene lists from Fig. 1
Genes (306): MX1, PARP10, TFRC, ISG20, PI3, FOS, SCARB2, ZBTB16, STAT2, VEGFC, IFITM2, CST3, CXCL1, GTPBP1, CIMAP1B, BLZF1, CD47, MMP28, RGMB, PERP, MSMO1, CASP7, KDM4D, GDPD1, CFB, TRIM21, PSMG4, ANGPTL4, SLC16A3, IFIT2, EXT1, CIART, IFIT1, RRBP1, ADPRS, ZMYND8, RBM43, CD68, APOL3, MAFF, TNFSF10, TGFBR3, CMTR1, OAS3, SCO2, SKP2, GGT5, SH3RF2, MAP2, NCOA7, IFIH1, C1R, SERPINA3, BST2, VCAN, TRIM25, PLEKHA4, MX2, TP63, TIPE3, APOL1, PSMB10, APOBEC3F, CMPK2, IL6, CARD16, SHISA5, NMI, SOX9, SPATS2L, NRP1, TENT5A, NT5C3A, REC8, IFIT5, PARP14, PHF11, TMEM156, GOLGA6L4, S100A8, PCLO, BCL6, CXCL8, APOL2, DDX60, OPTN, HES4, GAS1, NFE2L3, TRIM29, USP18, BTN3A2, CNP, GBP3, JUP, CTSO, SULT1E1, DST, SFRP1, PMAIP1, IFI35, CFLAR, CXCL2, PML, TLR2, PLAUR, PARP9, LY6E, HRH1, IFIT3, ISG15, HSPA1A, RIGI, OSBPL5, APOL6, IL15RA, THEMIS2, BIRC3, ARHGDIB, RSAD2, TAPBPL, BCL11A, KRT14, HLA-B, SEMA3A, UBA7, SERPINB5, EIF2AK2, PLAAT4, S100A9, RHOB, PRAMEF1, MICB, WARS1, NUB1, IFI44L, NFKBIA, PLSCR1, ADM, OGFR, LOX, DGLUCY, SHFL, PIK3R1, NNMT, TRIB2, IFITM3, SERPINB3, ZNFX1, RBCK1, ANPEP, HRCT1, PNPT1, LBH, AHNAK2, DNAJA1, DUSP23, OASL, EHD4, LDLR, HELZ2, SEMA4B, TLE4, TRIM56, ZC3HAV1, HCAR2, ANXA8, PCGF5, DDX60L, C1S, MUC1, MLKL, RGS2, LAMP3, NDRG1, STMN3, TAP1, PSME2, MOV10, RNF213, IFITM1, LAP3, PATL1, FOXO1, HSPA8, DUSP6, TUBB3, KCTD1, BAG1, HERC6, IRF7, DAPP1, APOBEC3G, ZCCHC2, IL15, TRIM22, ZC3H12A, SERPINA1, UBE2L6, ACSS1, SLFN5, BTN3A3, CTSC, ADAR, TREX1, SAMHD1, NT5E, SAMD9, MT1X, DTX3L, IFI16, ACSL5, GLUL, PKP1, DHX58, FBXO6, COL4A2, PFKFB4, CCL2, NLRC5, NAPA, PRKD2, DCLRE1C, XAF1, KLF6, HK2, NFKBIZ, TAPBP, N4BP1, TLR4, SP110, ARID5B, SGK1, EPSTI1, KRT5, IFI44, SERPINE1, PSME1, FGFBP1, ID3, ALX1, SLC25A28, TNFAIP3, THBS1, TRIM14, PDZD2, GBP1, IRF9, HLA-E, TRERF1, STAT1, KRT6A, TRIM5, HLA-C, OAS1, IFI6, THBD, FGFR3, SIX1, PARP12, OPN3, TLR3, CASP1, IRF1, HERC5, CD82, PRSS23, PSMB9, STARD4, SAMD9L, TMEM135, AQP3, EGR1, MVP, KRT6B, LGALS3BP, KLF4, HLA-A, ERAP2, ICAM1, TGM2, SECTM1, F3, TRIM34, TAP2, TDRD7, SP140L, MYD88, OAS2, FGD6, ZFP36L2, HLA-F, GPATCH11, TRIM38, IRF2, TSC22D3, MT1M, SAA1, PSMB8, CDKN1C, C1RL, IFI27, SP100, ERAP1, SLFN12, GMPR

Column: mmc6.xls-gene_list-IV_specific_gene_1
Caption: Supplementary File 5. Gene lists from Fig. 1
Genes (29): GRB10, KLF4, NFIL3, CLDN1, NTN4, MYO10, MXD1, PTX3, CEBPB, TES, TNC, FGF2, KCTD15, IER3, TNFRSF12A, SLC3A2, FOSL1, PMAIP1, TINAGL1, BET1, PTGS2, SNTB1, MAFF, CD55, IPO4, AREG, CCN1, IL1A, MYADM

Column: mmc6.xls-gene_list-RV_specific_genes_1
Caption: Supplementary File 5. Gene lists from Fig. 1
Genes (180): OPA1, FAM171B, BCKDHB, NUDT14, GSE1, SCAI, NSD2, ABCD3, NDFIP1, MTPAP, HELZ, CA11, HTRA1, CTSH, VAPA, SCD, ZBED8, RAD17, DCAF6, MOCS2, EPCAM, SSBP2, CSTA, CXADR, CAPN7, ROCK1, PPIP5K2, PCDHGA1, LPL, KIAA1958, STEAP2, PHTF1, SPOPL, PPIP5K1, ABHD8, PPP2R5C, ENPP4, B4GALT6, HOOK1, USP22, PTPN11, BEX4, AKT3, ZCCHC14, ZBED4, SCD5, ETFRF1, GPD1L, ADGRA3, MAP7D3, TBC1D14, HAT1, SLC46A3, DEPDC1, RAB40B, SETD7, TRA2B, CCNJL, FECH, ZNF219, CPVL, KLHL13, C11orf71, SH3PXD2A, GAMT, DSCC1, BTBD7, ZNF573, PRTFDC1, KLHL7, UBE2K, DLK2, ATG4D, LRP12, AKR1C2, CDKL2, THRB, TIMM10B, EVI5, GSK3B, RHOQ, KCTD18, RHOBTB3, SERAC1, PEG10, ALDH1A3, ID3, USP40, KLHDC9, PIK3CB, DKK3, JMJD7, SYNM, PDP1, GRHL1, CLCN3, SNX30, ARHGAP5, TMEM182, STAU2, DUSP9, GNPDA2, AK3, RAB38, SMIM3, PITRM1, SQSTM1, SH3BP5, CUL5, KITLG, DOCK1, ALG14, UNC13B, MIB1, TIMM21, COP1, DOCK9, MBP, GLDC, BNIP3L, TPM1, ALDH3A2, SNCA, GOLGA6L9, HAGH, AMN1, MGARP, ERMP1, PTPN3, YPEL3, TNPO3, BICD2, FADS1, FIG4, SERTAD4, NTF4, SRSF8, ESRP1, PHYH, PRMT2, HLCS, SPATA24, RALGPS2, HNRNPUL1, AGAP1, CLOCK, PROM2, PHLDA2, NCBP1, GRTP1, PIAS2, CNTLN, CDC42SE2, NIN, CALU, USP7, EYA2, RIPPLY3, NAB2, CCDC126, KAT2B, URI1, FNDC4, SLC25A16, PLS1, GASK1B, PREPL, GPR153, CERS6, AKR1C1, CDC50A, TFDP2, TPST2, KIF3A, LRRC28, DNAJC18, IER5L, LOC730098, SULF2, SNX10

Column: mmc6.xls-gene_list-RVIV_specific_genes_1
Caption: Supplementary File 5. Gene lists from Fig. 1
Genes (292): RAB33B, PARVA, CMC2, LZTFL1, AGO1, ZNF410, ZNF605, TRAPPC6B, METTL6, GTF2IRD2, TTL, FLYWCH2, FAM120AOS, MYBL2, EIF5A2, KRT10, SPIRE1, HAUS2, ZNF134, ZNF260, CWC27, RBL1, PREB, ZNF594, ZC2HC1A, ENOSF1, UPF3B, GK, MICAL2, TAF9B, ADGRG1, ODF2, NCOA1, EIF4E3, C8orf33, HS2ST1, CCT6B, PXMP2, SLC35B2, UQCRH, MCOLN3, INAFM1, ZFY, MLLT10, CLCC1, CLCN4, ASPSCR1, JMY, CLIC4, CFDP1, MRPS16, MAFG, CYP2R1, THAP10, TMSB15B, SAPCD2, HOXB2, ARMCX6, PHACTR3, ZWINT, NFYB, CDK2AP2, RABL3, SEC63, NID2, CENPU, PRADC1, SIAH1, CCDC82, TMEM242, KIF16B, EXOG, ATP13A3, SERP2, KAT6B, EFHC1, CSRNP2, PPM1A, DDX6, DMAP1, CCNG2, CYB5D2, FAM169A, IMMP1L, SPACA9, GPS2, PAQR8, SNRPN, ZNF641, IPO5, RWDD2A, MMAB, TRMT10A, ZNF606, AGO2, GRPEL2, RGS5, APOOL, SLC25A14, CEP128, FBXL18, MTCP1, ST6GALNAC2, CNOT7, ZNF345, PCNX2, FDX2, SLC30A5, ZFAND4, OSTM1, ZNF185, FRAS1, PRIM1, DNAJC9, FGF7, RPAIN, MCPH1, DXO, ARL3, G3BP2, STAMBPL1, MIS12, ZC3H7A, MEGF9, MUS81, ZNF853, WASF2, CENPM, TMEM218, DTL, ANAPC11, SPCS3, SMIM11, RP9, RCOR3, CGRRF1, KLF12, ING3, PCBD2, CREBRF, MSRB3, LCA5, C2orf68, SMIM7, TEDC2, AIF1L, HMGCL, SLC48A1, RFX2, TNKS, ATP6V1C1, PRSS16, XRCC2, SAXO6, TMOD1, RYBP, GPAA1, GPATCH2, HPS1, EIF5, HDAC11, FBXO32, DNAL4, C22orf23, ENKD1, ZFAND1, PLD6, AP1S2, DSN1, DYNC2LI1, PADI2, FOXJ2, RRM2, CREB3, ALDH6A1, MKKS, OLFML2A, MNS1, DMTF1, USP15, FHL2, PITPNA, TCEA1, MTMR2, CPA4, SMG1, ITGB1BP1, CLHC1, SEMA4A, HOOK3, MDP1, SMDT1, NDUFV3, SF3B5, RFXAP, CDC25A, CDKN2AIP, MTFR1L, TET3, PEA15, TIMM44, MFSD6, RAB11FIP1, MITF, ZSWIM8, HOXB7, SIRAL1, RRAGD, SOCS2, YJU2B, MAN1A2, RNASEH2B, ZNF621, MLXIPL, PGBD4, SGPL1, SCMH1, ZNF285, NHS, IGF2R, AGGF1, LYRM7, GLIS3, DDR2, IRAK1BP1, CEP120, NUBPL, TSN, ST6GALNAC5, PCLAF, NR1D2, ECD, ZNF213, CEP57, ZNF334, ARHGEF2, E2F1, VAMP4, CDC6, TP53INP2, CEP19, KCMF1, MATCAP2, FBXO28, TMT1A, ATF7, SLC35D1, NBPF3, CTU2, GMFB, CREBBP, TIFA, DLC1, PKP4, USP12, SLC2A9, SRPRA, TACC1, AAMDC, MBNL2, SPRING1, ZFAND2B, LYRM9, OGT, CCSER2, ALDH3B1, LAMTOR3, ARHGEF37, PLEKHG4, RPUSD3, ZFR, KLHDC10, DOCK11, BRPF3, MIA2, GGA2, PAPLN, SNAP29, TIPE1, ZNF184, GIN1, XPOT, QTMAN, NFYC, GPX8, FAM13B, TIMP4, EIF1AY, CDC45, ZNF329, A1BG, NUS1

Column: mmc6.xls-gene_list-Unnamed_26
Caption: Supplementary File 5. Gene lists from Fig. 1
Genes (170): EIF4EBP1, GTPBP2, DNAJB9, ASS1, RGP1, KRABD4, G0S2, LIAS, RPL37, LCN2, DNAL1, TMEM267, IL20RB, MMP28, PRELID3A, ZNF875, LARP1B, SESN2, U2AF1L4, ALS2CL, EIF4EBP2, PHGDH, SLC6A9, MKNK2, ITGAE, SYNPO, GADD45A, TMEM116, CARS1, MSRA, ZNF419, PXK, PFKFB2, ZKSCAN7, ZBTB14, SLC38A1, HBEGF, SYBU, FANCE, HSPA5, MORN4, STAG1, VEGFA, PYCR1, PPP1R15A, SH2D4A, LENG1, CSKMT, CGGBP1, WDSUB1, ARHGAP22, OSBPL6, FBN2, TMEM40, SNX24, ZNF311, CBS, COX19, YARS1, ZNF449, EIF1B, SELENOS, SKA1, RAB32, DET1, HYOU1, ANKRD11, SMARCE1, DHRS3, BCAT1, GOSR2, E2F2, MTHFD2, RUBCNL, CAMTA2, ZNF764, GSPT1, KRCC1, IRGQ, SHISA9, UNKL, RASSF1, JUN, SMOX, FAM24B, NBPF1, ZNF181, METTL16, SLC7A1, TMEM181, JDP2, LRRC59, TSC22D3, STC2, ANKHD1, TMEM187, IFRD1, BLTP3A, CDCA3, ZBED3, ZNF502, CDKN2B, PRKAB2, CRY1, TSEN15, CDCA4, AGFG1, SLC35E2B, ZC3H8, CENPL, LURAP1L, GPT2, SAMD5, EIF1AD, EXO1, HSPA13, SIPA1L2, HIPK2, LRATD2, PRIMPOL, LPP, NHSL1, USP37, TBL1X, PPCDC, UCP2, RAPH1, CYB561D1, ZRANB3, HERPUD1, RNF41, TIMM8A, SYNE3, CDKAL1, TMEM39A, ARHGAP26, SHMT2, TRIM4, MLEC, ATF3, MAVS, TBC1D31, HIF1AN, PDXK, AARS1, AJUBA, CCDC174, ZXDB, RNF144B, ZNF140, ZSCAN18, CNRIP1, TMEM268, ZNF773, RNASEH1, SEL1L3, XBP1, NFKBIL1, D2HGDH, WWP2, CREB3L2, ERMAP, AVEN, AHNAK2, CHAC1, TUBE1, SLC1A5, LMO4, SARNP, CEBPG

Column: mmc6.xls-gene_list-Unnamed_27
Caption: Supplementary File 5. Gene lists from Fig. 1
Genes (176): CCNE2, RASEF, SSX2IP, SIK2, CDK19, ITPR1, SLC23A2, QPCT, KRT15, CUX1, GPR160, NHLH2, PPP1R9A, DBP, FAM20B, SPAST, MESP1, TRIO, NIPA1, CBX7, SMAD2, RBP7, SOS2, TCF7, KLHL23, ARTN, PRKAA2, MTUS1, STRBP, APH1B, MTMR12, ERO1B, RAB15, TRAPPC6A, TMEM168, PLEKHM3, F8, KLHDC8B, PPP3CB, BAIAP2L1, MAP3K20, ICA1, TM7SF2, STMP1, DNAJC21, FAABTP, ATP9A, MMGT1, GLS2, GPRASP2, RAB17, UBE2I, FOXRED2, DERL1, TLCD4, SLC9D1, DNAJC3, TRIM2, USP46, SORT1, RETREG1, TTC3, RBM24, PXMP4, WWC2, ORAI2, SNX13, UBE4B, FBXL20, CDKN3, CCDC167, SBNO1, NFIA, ASRGL1, PHKB, EPN3, APMAP, UBXN2B, FAM204A, GCOM1, SGTB, ALG9, CAP2, TULP3, GEMIN8, CIBAR1, APOLD1, CEP20, IDNK, AKNA, AS3MT, TP53INP1, SVIP, ENSA, PLAAT3, LAMB2, ADGRA2, CAMSAP1, MYO5C, AGPAT5, KLHL27, CCHCR1, SORL1, DENND1B, SERPINF1, FZD5, CPE, SEL1L, TTLL1, GLT8D2, MAPKAP1, CIRBP, CDC42BPA, PER3, CABLES2, NEO1, TMEM139, ZRANB1, ARRDC4, RNF14, MDFIC, TNRC6B, ZNF77, RBPMS2, TMEM263, GXYLT1, YPEL2, TBC1D7, GCHFR, EEIG2, ARG2, DGKE, DLG1, MKX, PHTF2, KATNAL1, B3GALNT1, CUL3, PCM1, RAB3IP, PSD3, WSB2, GET1, RAB4A, MSI1, MPP7, FAM221A, GUF1, CNOT6L, PRKCA, SDC2, FICD, TBC1D5, CRYL1, GXYLT2, RCN2, EPB41L5, NEIL3, TMEM106C, CELF2, PPARGC1A, DNAJB6, USP9X, CREG1, ZNF664, AMOT, NMT2, UBL3, RAB22A, BEX2, PMEPA1, ORMDL1, CXCL14, ZBED11, NEURL1B, CSRP2

Column: mmc6.xls-gene_list-Unnamed_28
Caption: Supplementary File 5. Gene lists from Fig. 1
Genes (136): GPAM, ASNS, RAB27A, CMTM4, WDR31, GLRB, BLOC1S6, ATP2B1, LPGAT1, RPS23, H2AZ2, ZC3H6, ODC1, LNPK, PHF20L1, GLS, ZMAT3, GCC2, ATL3, CBX5, PCK2, FGFR2, KMT5B, EEF1A1, CTH, NT5DC2, REEP2, HES6, TMEM170B, PKNOX1, ARB2A, USP31, JADE1, LRRC49, NUPR1, MTX3, BLOC1S5, FAM107B, SH3BP2, HBS1L, RTKN2, GFPT1, ABLIM1, HNRNPA0, TRIB3, TOX2, NATD1, ASB1, ACOX1, AAK1, MAP1LC3B, FAM171A1, DYM, ETF1, EIF4B, PSPH, LPXN, UPP1, HMGB3, DDIT3, CCDC152, ZDBF2, SMAD4, PLPP5, GPATCH11, ACO1, ZDHHC2, PLA2G12A, DDX3X, NALCN, DHFR, MTURN, MYO5A, PSAT1, EPB41L4B, H1-2, SUMF1, CERK, SYTL1, GPNMB, PKMYT1, TNFRSF10D, GDF15, LAMP2, AKTIP, LARP6, CYP20A1, WDR33, CLCN5, LIN7B, DRC8, SLC1A4, ICA1L, MDM4, CYP1A1, SWI5, GDPD1, ALG10B, MYEF2, UNC119B, ATPSCKMT, ZNF106, GGACT, VLDLR, RPL27A, RFLNB, ARHGAP19, HEATR5A, FAM168B, E2F8, PHLDA1, DCUN1D2, C2orf76, GKAP1, GLG1, LMBR1, RAB3B, NIBAN1, ALG13, CLGN, ELMOD2, FBXO16, ATRN, SLC35B4, MAP1B, SLC7A11, MOSPD1, PABPC1L, PVR, ENAH, PRICKLE1, CBL, GDAP2, NANOS1, KLHL24, SSR1

Column: mmc6.xls-Sheet1-IV
Caption: Supplementary File 5. Gene lists from Fig. 1
Genes (514): SERPINI1, DBP, SIX1, WARS1, CD164, SEMA4B, FDFT1, IFIT5, ARHGDIB, ABCA1, HSPA1A, RBM43, NMI, FLT3LG, THY1, ERAP1, DUSP6, FAM50B, RSAD2, IFI44L, S100A8, PAG1, TIPE3, PLSCR1, STEAP1, LPAR6, KRT15, SLC46A3, RIN2, GEMIN6, MYLIP, APOBEC3G, APOL6, ERG28, ADA, SLC35A5, NSDHL, ZMYM6, IGFL1, ARRDC3, DHCR24, MASTL, EFNB3, ZCCHC2, TDRD7, BTN3A2, IFITM1, CD82, PDLIM1, ZC3H12A, GLDC, SERPINA1, KCNJ15, ENDOD1, POLR2E, LAP3, LGALS3BP, PDE4A, LRP8, IFI6, TENT5A, NRARP, ANGPTL4, TRIM6, BIRC3, GTPBP1, PIP4P2, STAT2, TLR3, CTSO, ANXA8, PLAU, TNNI2, TRIM21, FADS2, ICAM1, TUBB3, APOL1, NFKBIZ, FGFBP1, XAF1, CPA4, CYP51A1, EYA1, AQP3, S1PR5, S100A9, RNF213, MYD88, ISG20, GPNMB, C1S, SERPINA3, HIKESHI, CIMAP1B, DNAJB4, FKBP7, ADAR, REC8, FZD2, TUBA4A, ARHGAP18, TRIM25, EXT1, APOL3, NUDT6, DTX3L, RASSF4, NDRG1, SNN, SCARB2, NTHL1, MEX3A, FBXO6, NFE2L3, CCL2, IRF9, PTPN13, FAM117A, CNP, CXCL1, PCGF5, VWA5A, THBS1, RGMB, APOL2, HPS3, GBP1, DAPP1, IFIT2, OASL, FOXO1, PML, NFKBIA, MAFF, PSMB9, KLHDC8B, SERPINB5, CA9, TASOR, SAMD9L, HSPA8, NT5C3A, TAPBP, EPSTI1, PRSS23, UBE2L6, SERPINB3, RHOB, PSME2, MDK, FBXO32, C14orf93, CMBL, ARHGEF12, LOX, PLEKHA2, FBLN2, C1GALT1C1, DHX58, SLFN5, TMEM135, ZMYND8, SGK1, SQLE, CMPK2, IFITM2, PROM2, SFRP1, PMAIP1, HRCT1, IFITM3, ALDOC, OAS1, VANGL2, FGFR3, NUB1, HMGCR, THEMIS2, TRIM5, TRAM1L1, ARID5B, VCAN, GDPD1, KCTD1, PSME1, HEXIM2, RAB7B, IRF1, TNFRSF21, HERC6, GPATCH11, SMOC1, IER5L, TIMP1, IDH1, RPL34, NAPA, SLC6A6, OLFML2A, CDKN1C, CUTC, CFLAR, TKT, ZFP64, LYSMD2, HK2, BTN3A3, HSP90AA1, HLA-F, STAT1, HLA-E, KRT14, F8, OSBPL5, CFB, DOCK4, PMP22, IL15RA, SLC25A28, MVK, PI3, SEPTIN6, IFIH1, DCLRE1C, THBD, BPNT2, RBCK1, EHHADH, G6PD, NCOA7, SAMHD1, LY6E, F3, SRGN, MAPRE2, MMP28, EGR1, CRACDL, BCL11A, TLR2, PIK3R1, DDX60L, SOBP, PATL1, SREBF1, PLEKHA4, LSS, SPRY1, TSC22D3, PARP14, STARD4, TMEM109, SERPINE1, LBH, TAP2, TRIB2, APOBEC3F, ALG10, NID2, SLC16A3, HAS3, ARLN, JUP, NT5E, SEPTIN4, DDX60, MVP, DAAM2, CXCL14, SEMA3A, TMEM156, ACSS2, RRBP1, CARD16, BLZF1, UNC119, TFRC, TRIM38, SKP2, C11orf71, PFKFB4, CXCL2, BMP1, KDELR3, CD14, IFIT1, BCL6, PCSK9, CIART, MLKL, TAPBPL, SP110, COL4A2, USP18, C1RL, MT1M, CBR3, MAP2, GAS1, CADM3, RFX5, PLAAT4, HELZ2, KRT6B, IFI27, LDLR, PERP, OSGEPL1, TRIM34, CMTR1, ZFP36L2, TRIM56, BST2, SCO2, TCF4, TLE4, GMPR, MX2, C4A, VAV3, DUSP9, KCTD12, SECTM1, PARP9, PHF11, KLF4, TMEM132A, MTARC1, LPCAT1, HCAR2, EIF2AK2, HMGCS1, COL6A1, ANPEP, LAMP3, PDZD2, PRAMEF1, PARP12, STMN3, PSMB10, SCD, HLA-A, IRF2, NID1, SOX9, CXCL8, TRERF1, DOLK, CASP1, SLFN12, MICB, DNAJA1, AHNAK2, SP140L, CPEB3, GPX8, DST, MOV10, SPATS2L, ADM, CCDC28B, CST3, TNFAIP3, BAG1, GLUL, PLAUR, LGR4, PNPT1, RBM47, FGD6, FOS, NR2F2, IFI30, EDARADD, HRH1, BPNT1, BHLHE40, SULT1E1, ZNFX1, FASN, MSMO1, ACSS1, DGLUCY, ID3, TNFSF10, HES4, PBX1, OPTN, DUSP23, NNMT, ZNF30, NREP, ITGA2, RIGI, IFI44, SORBS2, TGFBR3, MX1, FAM117B, ANXA2R, GCH1, S1PR3, NEK6, ALX1, TM4SF1, NRP1, NLRC5, N4BP1, IFI35, SLC16A14, AKR1C3, PARP3, KDM4D, KRT6A, HSPA1B, DHCR7, PPARGC1A, ADPRS, UBA7, GGT5, TREX1, ANXA6, TFPI, TXNIP, IL6, TLR4, TRIM22, ACLY, PSMG4, PDE4DIP, PSMB8, GRAMD2B, ERAP2, GM2A, SP100, ZBTB16, CTSC, IRS1, KLF6, PCLO, TRIM29, EHD4, OAS2, CPEB2, IFI16, MT1X, SH3RF2, CD47, OAS3, CXXC5, HLA-B, BLNK, TMT1A, PNISR, C1QL1, CASP7, CFH, PLAT, PCDH18, FBN1, ZMYM3, GBP3, MUC1, C1R, VEGFC, SAA1, PRKD2, SSH2, RGS2, CD68, RICTOR, INSIG1, ACSL5, HLA-C, OGFR, ZNF608, RAC2, TSLIG3A, TP63, PKP1, GPD1L, GTF2IRD2, SH3PXD2B, SHFL, GOLGA6L4, TAP1, OPN3, GLB1, PDE8B, KCNJ2, PARP10, ZC3HAV1, IRF7, SHISA5, SAMD9, TGM2, PDGFRL, STC1, IDI1, FBXL2, FST, ACKR1, ISG15, FAT2, TRIM14, IGFBP3, ZNF750, CASP8, HERC5, IFIT3, NPR3, IL15, KRT5

Column: mmc6.xls-Sheet1-RV
Caption: Supplementary File 5. Gene lists from Fig. 1
Genes (635): IRF2, SDC4, MCL1, RPS6KC1, PLCB4, SLC71A1, SDR16C5, IFIT1, TRAF3, HLA-F, HLA-E, SFRP1, CMPK2, DSP, TNFAIP2, HLA-C, OPN3, NT5E, KLF2, IL1A, SECTM1, IRF6, SP110, IFI35, GRB10, ADM, IL15, UBE2Z, KIAA0040, SPAG9, PLXNA1, C1S, SOWAHC, CLTB, GPR161, AQP3, ID1, PFKFB4, LAMA3, GBP4, CXCL11, HSPA1A, ADAR, DHX58, MLKL, TNIP1, CST3, CHEK2, MT1E, PRKD2, LRP11, KLF13, GTPBP1, HERC5, MVP, FUT4, RTP4, NRP1, HLA-B, CXCL2, NNMT, TNS4, RGS20, TUBB3, GNA15, KCTD1, CNKSR3, MAST4, CTSO, FXYD3, BMAL2, SLFN12, PITPNC1, BCL6, OAS2, HELZ2, GBP1, ADAT2, MYC, ATP2B4, SLC31A2, PROCR, ARRDC2, PDLIM5, PML, TGFBR3, SULF1, SLC38A5, PDE4D, EGR1, ITPR3, SULT1E1, PALM2AKAP2, ABLIM3, VARS2, CLMB, SERPINE1, PMAIP1, PSME1, BAG1, IL6, TRIM38, PRAMEF1, BST2, NPAS2, SIK1, BTN3A3, ABLIM2, SP100, NDRG1, ZNF276, CCND3, COL4A6, PRR15, CTSC, FGFBP1, CXCL8, SDCBP, LDLR, RHOB, PIM3, NOL6, XDH, IFI44L, FOSL2, OSBPL10, UBA7, DENND3, SUSD6, TRNP1, BBC3, FOXO1, OAS1, ITPK1, TNFAIP3, HMGA2, MPZL2, NRCAM, PATL1, KDM4D, PTGES, TRIM21, RBMS2, HPCAL1, HES4, TINAGL1, SAT1, SH3RF3, LAMB3, SERPINB3, FLNB, TMBIM1, LYPD6B, OAS3, STARD5, DMD, IL1B, BLZF1, MT1M, USP18, BTN3A2, PHACTR3, B3GNT5, ATF3, PLEKHA7, DTX3L, TRERF1, HLA-A, LACTB, TLE1, STMN3, JUP, SPEF2, TGM2, DCLRE1C, SFN, LRRFIP1, MED24, CD47, ISG15, RMI1, ADAM15, C11orf24, AFAP1L1, SACK1A, L1CAM, ISG20, SCNN1A, N4BP2L2, ANPEP, CFB, TNFSF10, DUSP4, SAA1, IRF2BPL, CKMT1A, SH2D3A, TNFRSF25, EHD4, DAB2IP, ABCG1, RTEL1, TMEM135, DGLUCY, ITGA5, OSBPL5, THBD, COL17A1, FLI1, FLRT3, MX1, HDAC9, IFIT3, KYNU, EPSTI1, TLR2, PIK3R3, NFE2L3, CIART, PHLDB2, IFIT5, NFE2L1, GGT5, IFI27, SLC25A28, PARP9, SOX9, APOL6, CYLD, MXD1, ADAM8, TRIM34, CDC25B, SLC1A3, FOSL1, SLC7A2, ZCCHC2, KLF9, TSC22D3, IFIT2, ZMIZ1, SLFN5, PLAAT4, JUNB, PLXNA2, XAF1, IRF7, CARD16, TBC1D4, IRF9, CD82, WARS1, ADPRS, CBLB, TAPBPL, TYSND1, TRIM14, CLDN1, NCOA7, KLHL21, OPTN, GLUL, ZFP36L2, SCO2, B4GALT1, SAMHD1, NUB1, TIPE3, KCNN4, SGK1, SLC25A22, RSAD2, TCF7L1, CD55, S100P, PLSCR1, PODXL, TLR3, ERAP1, DDX60, DPYD, KLF3, NFKB1, BAIAP2, JAK2, GAS1, TPRA1, SKP2, C1orf116, FGF2, EMP3, PCLO, MET, TRIM35, ACSL5, PLAUR, ARID5B, FOS, N4BP1, SLC2A13, NBN, APOL2, RNF149, TRIM26, LAMB1, PLEKHA4, TRIM16, ENC1, UBE2L6, EPPK1, SIX1, IFI16, BCL11A, CCL20, DUSP6, WFDC2, PARP12, ANGPTL4, VCAN, TNFAIP1, LPIN1, PDZD2, ZNF37A, SRCAP, KRT6B, PKP1, TYMP, MIIP, TRIM47, TFRC, GPATCH11, LY6E, BIRC3, PERP, FLRT2, CMTR1, KRT5, OAF, MN1, CCN2, ERAP2, NOCT, IL15RA, PID1, CCND1, STAT2, MT1X, AVPI1, SERPINB2, JADE2, ETS2, TREX1, NAB1, TRIM29, SMAD3, ZFP36, ID3, SACK1F, LOX, SPATS2L, RNF19B, KLF4, FAS, LIN28B, SNAI2, LYPD6, ADRB2, BBS12, CITED2, APOBEC3F, ZC3HAV1, TSC22D1, UBN2, PSMB9, MSMO1, LBH, TMEM156, STARD4, TIMP3, TAP2, EXT1, CPNE8, PSME2, APOBEC3G, KAZN, HCAR2, THEMIS2, PKP3, FBXO6, MAFF, SQOR, MAOA, SCARB2, MMP28, HIVEP1, CXCL1, EFNA1, CAVIN2, MX2, FGFR3, TLE4, SPOCK1, S100A8, IFITM2, DNAJA1, SHISA5, C5orf15, RHBDF2, C3, TENT5A, ELMO3, PANX1, RHEBL1, KLK10, HIP1R, BCL3, SLC2A6, MIDN, CASP4, APOL1, CCL5, GDPD1, SHFL, SLC22A4, IFI44, MAP2, CD68, CCBE1, ZNFX1, ABTB3, B4GALT5, CDR2L, SH3RF2, TAPBP, SLC6A9, SAR1A, ZMYND8, KRT17, EREG, BIK, WASHC4, NAPA, SP140L, EIF2AK2, SORD, ACSS1, ATP8B2, MICB, CXCL10, PSMB10, RGMB, NOP16, SERPINB5, THBS1, CFLAR, REC8, AHNAK, LAMP3, NFKBIZ, MAP4K4, PLSCR3, SH3KBP1, TNFRSF10A, RBCK1, G0S2, COL4A1, EVA1C, BCAR3, DUSP1, NFKBIE, SLC39A8, P3H2, C1R, CASP7, OASL, VEGFC, IRF1, ALX1, GRINA, MAP2K3, NR3C1, PARP10, KRT81, MISP, TACC2, MOV10, DAPP1, SLC46A1, OGFR, SERPINA3, RNF213, TAP1, C1RL, KRT6A, LIF, ICAM1, GJB5, HK2, PLK3, RIGI, ARHGDIB, PHF11, CDKN1C, NR4A1, STAT1, CASP1, AFAP1, NLRC5, PARP14, NFKBIA, COL4A2, IKBKE, BMP2, MAPK8IP2, SLCO3A1, RGS2, S100A9, PELI1, F3, CNP, MUC1, TDRD7, ZNF697, ZBTB16, FKBP5, PRMT2IP, GJB3, ZC3H12A, KCNK5, NAMPT, SLC16A3, ITPRIP, IFITM1, PLEC, INHBA, DST, NMI, IRAK3, SLC22A5, FGD6, MFSD12, SMOX, OTUD1, BNC1, HRH1, FBXL16, ZFP36L1, PSMB8, DUSP5, DDX60L, SEMA4B, PNPT1, HBEGF, IFI6, GOLGA6L4, DUSP23, RRBP1, SEMA3A, SERPINA1, RELB, KDM6A, TRIM25, SH3TC1, IFIH1, IGFBP6, GMPR, KRT14, TMEM123, RIMS2, CD276, CCL2, APOL3, JAZF1, TRIM5, RAET1G, MYO1E, KHNYN, CIMAP1B, TRIM56, IER5, PNRC1, COL8A1, AMPD3, PI3, LAMC2, COL7A1, HRCT1, SERPINE2, FZD4, CD44, KLF6, NEDD9, ZC3H12C, MYD88, ITGB8, FABP5, SOD2, PIK3R1, PCGF5, PRSS23, TP63, USF1, PSMG4, TRIM22, LGALS3BP, TSKU, GJA1, AHNAK2, PTGER4, PTX3, IFITM3, IFNGR1, TRIB1, RBM43, DRAM1, TMTC1, ARHGEF16, FNDC3A, MTSS1, NT5C3A, TLR4, RIDA, HERC6, SAMD9, GBP3, SPRY2, TGM1, PDCD2L, CYP4V2, FSTL3, ANXA8, LAP3, TRIB2, SAMD9L, HSPA8
